Paper: PMC4263293
Source: Rummagene, which extracts columns of genes from supplementary tables. Genes are given as human symbols even where the study used another organism, and not in the table's order.

Column: dsu022.nxml--JASPAR_motif
Caption: sites, and binding sites of other known inflammatory transcription factors such as SPIB (Table **2**)  Clover analysis of overrepresented transcription factor-binding sites in the −300 to +100 bp region covering CAGE TCs found in differentially expressed promoters of Caco-2, in response to TNF-α stimulationRELANF-kappaBRELIRF1SPIBIRF2dl_2MZF1_1-4ACE2AP1NFICHAP4HAP3HNF4AnubSOK2FOXA1fkhsna
Genes (12): REL, NFKB1, JUN, IRF1, SPIB, FOXA1, NFYB, ACE2, NFIC, RELA, IRF2, HNF4A

Column: supp_dsu022_dsu022supp_table2.xlsx-suppl_table_2_txt-Overlapping_Gene
Caption: Supplementary Data
Genes (394): SPIB, RNF207, PSME2, CXCL11, LAMB3, EIF2AK2, RRM2, EPSTI1, RAD21, HEPACAM2, PDZK1, AHCYL2, PHF11, UBR4, IFIT5, SLC51B, CIDEC, PNRC1, KLK6, LAMC2, H3C7, ZWINT, ERN2, KCNH2, RSAD2, IL34, FMO5, LRRN4, IL1RN, RNF213, TNFRSF10B, RTP4, XAF1, AHCYL1, NVL, KIF3C, ICAM1, H2AC7, HDGF, H4C2, DCBLD2, SLC16A5, SLC5A3, POU2AF3, NINJ1, H4C13, PPP1R1B, LAMA3, RARRES1, NCK1, SH3BP4, MUC1, H2BC15, UGT2B7, AKR1C1, SPRR1A, TYMP, IQGAP3, IL4I1, TCIRG1, TRERF1, AKAP9, OBSCN, IRF1, TPD52, PIBF1, OAS1, SELENBP1, GRB10, BAIAP2, CDKN2B, TBC1D1, PTGS2, UGT1A9, TNFSF10, ALYREF, NBPF10, SAMD9L, PLAC8, XDH, H4C8, GUCA2A, H2AC14, TMEM150B, H3C1, TOP2A, CX3CL1, CFLAR, LGALS2, BID, ATP2B4, ERO1A, CMTR2, GNG12, FGG, PML, STEAP1, H1-3, EFHC2, YWHAG, STEAP2, NAMPT, BCL9, CDC42EP2, GOLM1, H1-5, DNAAF11, KRT7, ETV7, SPC25, DNAJC17, UBE2Z, E2F8, NMI, ACSL5, ZBTB25, AGT, OASL, SPRR3, C2orf72, HPCA, OAS3, SUMO2, MLLT3, BCL2L13, UBE2L6, TMEM123, ECE1, CD200, NR2F2, PHLDA3, ANPEP, PDE4D, NOS3, CDK1, CD59, BRME1, TRAF1, EMP3, GOLGA3, GPR137, H3C4, KLK12, FFAR2, APOL1, NFE2L3, PARP14, B4GALT2, CXCL3, H2AC17, REG4, LMO4, ST3GAL4, IFNGR1, USP18, NT5C3A, SDCBP, ARHGEF12, CDCA3, ISG20, SAV1, IFRD1, ZBTB38, TRIM16, ECM1, UGT1A8, SERPINB7, ATF5, MOV10, CTSE, ARPC5, COL16A1, PLEC, H2AC12, GBP1, SDC4, SLC25A22, TDRD3, HELZ2, TFE3, CXCL2, ITGAV, EPN1, FPGS, PCBP1, SQSTM1, PLA2G4C, SLFN5, SMAD3, STMN1, GGT6, PANX1, PARP12, POU2F3, PCGF5, KIF2C, APOL3, TPX2, MAOA, MGAT4B, NDC80, ST7, PLEKHA1, SLC22A4, IKBKE, UGT1A10, GMPS, CASP1, SQOR, IFITM3, CXCL1, ADAM8, OAS2, ATP6V1B1, CAPS, MX1, NEURL1, TRIM21, CXXC5, COL17A1, C21orf58, NBEAL2, PLK1, GCLM, SHMT1, RABGAP1L, AIFM3, CFH, LRRC26, CRACD, TK1, SIX5, SEMA4B, NTSR1, ELOVL1, AHSA1, S100A3, ITGB4, TXNRD1, H4C5, TNIP1, ANKRD22, SOD2, NEURL3, CXCL8, APBA3, TBC1D17, PLD1, GALM, RNASE1, PLK4, MT2A, AGR3, EPS8, FAM177B, PPP1R14B, SEMA3A, IRF2, MR1, PI3, CCL22, HIVEP2, SPDEF, TNFRSF14, MS4A8, MX2, H4C4, H2BC13, UGT1A6, NCF2, IFI44, CSF2, SHMT2, NFKB2, GBP3, PSMB10, HNMT, SREBF1, MOGAT2, DNTTIP1, RIGI, MAP3K20, WARS1, CCDC170, LOXL4, IL2RG, PLBD1, CENPU, LYST, STAT5A, H3C2, INPP4B, RHBDF2, ATAD2, IVNS1ABP, SGPP2, BIRC3, H2AC11, CCL20, HERC6, LTBP4, ZBP1, TBX10, PPM1G, CLCF1, HDAC9, CMPK2, PSMA6, IFIT1, UGT1A7, DNAJC15, PRICKLE4, CXCL10, SLC7A11, UPK3B, TRIM29, TRIM22, MKLN1, H3C8, ADD3, DBI, TMC5, IFITM1, ERAP1, SPRR1B, CYLD, ARFIP1, TNFAIP3, FBP1, KNL1, DHX58, RRAS, AKR1C2, EEF1A1, OXR1, CSF1, SLC28A3, CD74, APOL2, SYNGR4, ATP8B1, C3, KLK10, H3C11, PSMA5, MCM10, CTSS, IFIT3, IL23A, ARRB2, ANXA13, BBC3, IL32, DNAJC12, SETD7, SLC11A2, BCAS1, TCEA3, ARHGDIB, SPINK4, MMP7, IL15RA, HNRNPU, DPEP1, SMCO4, GJB4, OPTN, TNFRSF6B, H2AC4, PDGFB, NFKBIE, HPGD, SERPINA3, SNCG, H2AC15, H3C3, DDX60, TFPI, GABPB2, SDR16C5, NFKBIA, HMGA1, TRAF3, IFIH1, H2BC14, SLC6A9, MRPS6, DNAJB4, IFIT2, RASSF6, USP30, STAP2, MSANTD3, IFI44L
